Paper: PMC6107382
Gene lists read by software from the paper's tables and supplementary files (Rummagene). Names were converted to human gene symbols, whatever the organism studied; row order is not kept.

Column: nihms970153.nxml--CG_sites
Caption: showed the largest DNA methylation changes or were related to a pathway of interest (**Table 3**)  Effect of 5azaC on gene expression in CD4+ T cellsIFNGCLSTN1NAP1L4POP1LIAS
Genes (36): ABT1, ACSM6, AGPAT1, ASXL3, BCOR, BRD4, CASZ1, CTDP1, DHX9, DNAJC6, DTX1, FADD, FAM234A, FAM76A, FAM9A, FANCC, HYKK, JARID2, KIF21A, MATN4, MRTFB, NAP1L4, NKX3-1, OBSCN, PRKCZ, PTK7, RNASEH2B, SAP30, SCAMP1, SLC25A3, TNFSF10, TRIM65, UBTD2, WLS, ZDHHC7, ZNF660

Column: nihms970153.nxml--Cell_Type_Analysis_1
Caption: showed the largest DNA methylation changes or were related to a pathway of interest (**Table 3**)  Effect of 5azaC on gene expression in CD4+ T cellsIFNGCLSTN1NAP1L4POP1LIAS
Genes (33): AFF3, ALDH3B1, CLDN14, CLSTN1, DLGAP2, EPHA10, FRMD4A, IFNG, IGFBP4, KRCC1, LGR5, LMNTD2, LRP1, MACROD1, MAD1L1, MYO10, PEX10, PHETA1, PRDM11, RPH3AL, SCARF1, SLC38A3, SMTNL2, SPEF1, SPRYD3, STX1A, TAFA5, TBKBP1, TMEM92, TNXB, WIPF2, WNT5B, ZFYVE28

Column: nihms970153.nxml--Gene_Name
Caption: showed the largest DNA methylation changes or were related to a pathway of interest (**Table 3**)  Effect of 5azaC on gene expression in CD4+ T cellsIFNGCLSTN1NAP1L4POP1LIAS
Genes (5): CLSTN1, IFNG, LIAS, NAP1L4, POP1
